Source: Rummagene, which extracts columns of genes from supplementary tables. Genes are given as human symbols even where the study used another organism, and not in the table's order.

Genes (549): AAK1, ABL1, ABL2, ACP2, ACP3, ACP6, ACVR1B, ACVR2A, ACVRL1, ADCK1, AKT1, AKT2, AKT3, ALK, ALPG, ALPK1, ALPK2, ALPK3, ALPP, ANKK1, ARAF, ATM, ATR, AURKA, AURKB, AXL, BCKDK, BMP2K, BMPR1A, BMPR1B, BMPR2, BMX, BPGM, BPNT2, BRAF, BRSK1, BRSK2, BTK, BUB1, BUB1B, CAMK1, CAMK1D, CAMK1G, CAMK2A, CAMK2B, CAMK2D, CAMK2G, CAMK4, CAMKK1, CAMKK2, CAMKV, CASK, CDC14A, CDC25A, CDC25B, CDC25C, CDC42BPA, CDC42BPB, CDC42BPG, CDK1, CDK10, CDK11A, CDK11B, CDK12, CDK13, CDK14, CDK16, CDK17, CDK18, CDK19, CDK2, CDK4, CDK6, CDK7, CDK8, CDK9, CDKL5, CHEK2, CILK1, CIT, CLK1, CLK2, CLK3, CLK4, COQ8A, COQ8B, CSF1R, CSK, CSNK1A1, CSNK1D, CSNK1E, CSNK1G1, CSNK1G2, CSNK1G3, CSNK2A1, CSNK2A2, CTDP1, CTDSP1, CTDSPL, DAPK1, DAPK2, DAPK3, DCLK1, DCLK2, DDR1, DDR2, DMPK, DSTYK, DUSP1, DUSP11, DUSP12, DUSP16, DUSP19, DUSP3, DUSP4, DUSP6, DUSP7, DUSP9, DYRK1A, DYRK1B, DYRK2, EEF2K, EGFR, EIF2AK1, EIF2AK2, EIF2AK3, EIF2AK4, EPHA1, EPHA2, EPHA3, EPHA4, EPHA5, EPHA7, EPHB1, EPHB2, EPHB3, EPHB4, EPHB6, ERBB2, ERBB3, ERBB4, ERN1, ERN2, EYA2, EYA3, FASTK, FBP1, FBP2, FER, FES, FGFR1, FGFR2, FGFR3, FGFR4, FGR, FIG4, FLT1, FLT4, FRK, FYN, G6PC1, G6PC3, GAK, GRK2, GRK3, GRK5, GRK6, GSK3A, GSK3B, HASPIN, HCK, HIPK1, HIPK2, HIPK3, HUNK, IGF1R, IKBKB, IKBKE, ILKAP, IMPA1, IMPA2, INPP1, INPP4A, INPP4B, INPP5B, INPP5D, INPP5E, INPP5J, INPP5K, INPPL1, INSR, IRAK1, IRAK2, IRAK3, IRAK4, ITK, JAK1, JAK2, JAK3, KALRN, KDR, KIT, KSR1, KSR2, LATS1, LATS2, LCK, LHPP, LIMK1, LIMK2, LMTK1, LMTK2, LMTK3, LPIN1, LPIN2, LPIN3, LRRK1, LRRK2, LYN, MAP2K1, MAP2K2, MAP2K3, MAP2K4, MAP2K5, MAP2K6, MAP2K7, MAP3K1, MAP3K10, MAP3K11, MAP3K12, MAP3K13, MAP3K19, MAP3K2, MAP3K20, MAP3K21, MAP3K3, MAP3K4, MAP3K5, MAP3K6, MAP3K7, MAP3K9, MAP4K2, MAP4K3, MAP4K4, MAP4K5, MAPK1, MAPK10, MAPK11, MAPK12, MAPK13, MAPK14, MAPK15, MAPK3, MAPK6, MAPK7, MAPK8, MAPK9, MAPKAPK2, MAPKAPK3, MAPKAPK5, MARK1, MARK2, MARK3, MARK4, MAST1, MAST2, MAST3, MAST4, MASTL, MATK, MDP1, MELK, MERTK, MET, MINK1, MINPP1, MKNK1, MST1R, MTM1, MTMR1, MTMR14, MTMR2, MTMR3, MTMR4, MTMR6, MTMR7, MTMR8, MTOR, MUSK, MYLK, MYLK2, MYLK3, MYO3B, NEK1, NEK11, NEK3, NEK4, NEK6, NEK7, NEK9, NLK, NRBP1, NRBP2, NRK, NT5C, NT5C1A, NT5C2, NT5C3A, NTRK2, NTRK3, NUAK1, NUAK2, OBSCN, OCRL, OXSR1, PAK1, PAK2, PAK3, PAK4, PAK5, PAK6, PAN3, PASK, PBK, PDGFRA, PDGFRB, PDK3, PDP1, PDPK1, PEAK1, PFKFB1, PFKFB2, PFKFB3, PGAM1, PGAM2, PGAM5, PHKG1, PHLPP1, PHLPP2, PHPT1, PIK3CA, PIK3CG, PIK3R4, PIM1, PKDCC, PKMYT1, PKN1, PKN2, PKN3, PLK1, PLK4, PLPP1, PLPP2, PLPP3, PLPP7, PLPPR2, PLPPR3, PNCK, POMK, PPM1A, PPM1B, PPM1D, PPM1E, PPM1F, PPM1G, PPM1H, PPM1L, PPP1CA, PPP1CB, PPP1CC, PPP2CA, PPP2CB, PPP3CA, PPP3CB, PPP3CC, PPP4C, PPP5C, PPP6C, PRAG1, PRKAA1, PRKAA2, PRKACA, PRKACB, PRKCA, PRKCB, PRKCD, PRKCE, PRKCG, PRKCI, PRKCQ, PRKCZ, PRKD1, PRKD2, PRKD3, PRKDC, PRKG1, PRKG2, PRKX, PRP4K, PTEN, PTK2, PTK2B, PTK6, PTK7, PTP4A1, PTP4A2, PTP4A3, PTPDC1, PTPN1, PTPN11, PTPN12, PTPN13, PTPN14, PTPN18, PTPN2, PTPN21, PTPN22, PTPN23, PTPN3, PTPN4, PTPN5, PTPN6, PTPN7, PTPN9, PTPRA, PTPRB, PTPRC, PTPRD, PTPRE, PTPRF, PTPRG, PTPRH, PTPRJ, PTPRK, PTPRM, PTPRN2, PTPRO, PTPRS, PTPRT, PTPRU, PTPRZ1, PUDP, PXK, RAF1, RET, RIOK1, RIOK2, RIPK1, RIPK2, RIPK4, RNASEL, RNGTT, ROCK1, ROCK2, ROR2, ROS1, RPAP2, RPS6KA1, RPS6KA3, RPS6KA4, RPS6KA5, RPS6KA6, RPS6KB1, RPS6KB2, RPS6KC1, RYK, SBK2, SCYL1, SCYL2, SCYL3, SGK2, SGK3, SGPP1, SIK2, SIK3, SLK, SMG1, SNRK, SPEG, SRC, SRPK1, SRPK2, SSH2, SSH3, STK10, STK11, STK16, STK17A, STK17B, STK24, STK25, STK26, STK3, STK32A, STK32C, STK33, STK35, STK36, STK38, STK38L, STK39, STK4, STRADA, STYK1, SYK, SYNJ1, SYNJ2, TAOK1, TAOK2, TAOK3, TBCK, TBK1, TEC, TEK, TESK1, TESK2, TGFBR1, TGFBR2, TIE1, TLK1, TLK2, TNIK, TNK1, TNK2, TNS2, TP53RK, TRIO, TRPM6, TRPM7, TTBK1, TTBK2, TTK, TTN, TYK2, TYRO3, ULK1, ULK2, ULK4, VPS29, VRK1, VRK2, VRK3, WEE1, WNK1, WNK2, WNK3, WNK4, YES1, ZAP70
Column: 44320_2026_228_MOESM5_ESM.xlsx-dataset_ev3-kinase_symbol

Genes (511): AAK1, ABL1, ABL2, ACP2, ACP6, ACVR1B, ACVR2A, ACVRL1, ADCK1, AKT1, AKT2, ALK, ALPG, ALPK1, ALPK2, ALPK3, ALPP, ANKK1, ARAF, ATM, ATR, AURKA, AURKB, AXL, BCKDK, BMP2K, BMPR1A, BMPR1B, BMPR2, BMX, BPGM, BRAF, BRSK1, BTK, BUB1, BUB1B, CAMK1, CAMK1D, CAMK1G, CAMK2A, CAMK2B, CAMK2D, CAMK2G, CAMK4, CAMKK1, CAMKK2, CAMKV, CASK, CDC14A, CDC25A, CDC25B, CDC25C, CDC42BPA, CDC42BPB, CDC42BPG, CDK1, CDK10, CDK11A, CDK11B, CDK12, CDK13, CDK14, CDK16, CDK17, CDK18, CDK19, CDK2, CDK4, CDK6, CDK8, CDK9, CDKL5, CHEK2, CIT, CLK1, CLK3, CLK4, COQ8A, COQ8B, CSF1R, CSK, CSNK1A1, CSNK1D, CSNK1E, CSNK1G1, CSNK1G2, CSNK1G3, CSNK2A1, CSNK2A2, CTDSP1, CTDSPL, DAPK2, DCLK1, DCLK2, DDR2, DMPK, DSTYK, DUSP1, DUSP12, DUSP19, DUSP3, DUSP4, DUSP6, DUSP7, DUSP9, DYRK1A, DYRK2, EGFR, EIF2AK1, EIF2AK2, EIF2AK3, EIF2AK4, EPHA2, EPHA3, EPHA4, EPHA5, EPHA7, EPHB1, EPHB2, EPHB3, EPHB4, ERBB2, ERBB3, ERBB4, ERN1, ERN2, EYA2, EYA3, FASTK, FBP1, FBP2, FER, FES, FGFR1, FGFR2, FGFR3, FGFR4, FGR, FIG4, FLT1, FLT4, FRK, FYN, G6PC3, GAK, GRK2, GRK3, GRK5, GRK6, GSK3A, GSK3B, HASPIN, HCK, HIPK1, HIPK2, HIPK3, HUNK, IGF1R, IKBKB, IKBKE, ILKAP, IMPA1, IMPA2, INPP1, INPP4A, INPP4B, INPP5B, INPP5E, INPP5J, INPP5K, INPPL1, INSR, IRAK1, IRAK2, IRAK3, IRAK4, ITK, JAK1, JAK2, JAK3, KALRN, KDR, KIT, KSR1, KSR2, LATS1, LATS2, LCK, LHPP, LIMK1, LIMK2, LMTK1, LMTK2, LMTK3, LPIN1, LPIN2, LPIN3, LRRK1, LRRK2, LYN, MAP2K1, MAP2K2, MAP2K3, MAP2K4, MAP2K5, MAP2K6, MAP2K7, MAP3K1, MAP3K10, MAP3K11, MAP3K12, MAP3K13, MAP3K19, MAP3K2, MAP3K20, MAP3K21, MAP3K3, MAP3K4, MAP3K5, MAP3K6, MAP3K7, MAP3K9, MAP4K2, MAP4K3, MAP4K4, MAP4K5, MAPK1, MAPK10, MAPK11, MAPK12, MAPK13, MAPK14, MAPK3, MAPK6, MAPK7, MAPK8, MAPK9, MAPKAPK2, MAPKAPK3, MAPKAPK5, MARK1, MARK2, MARK3, MARK4, MAST1, MAST2, MAST3, MAST4, MASTL, MATK, MELK, MERTK, MET, MINK1, MINPP1, MKNK1, MST1R, MTM1, MTMR1, MTMR14, MTMR2, MTMR3, MTMR4, MTMR6, MTMR7, MTMR8, MTOR, MUSK, MYLK, MYLK2, MYLK3, MYO3B, NEK1, NEK11, NEK3, NEK4, NEK6, NEK7, NEK9, NLK, NRBP1, NRBP2, NRK, NT5C, NT5C1A, NT5C2, NT5C3A, NTRK2, NTRK3, NUAK1, NUAK2, OBSCN, OCRL, OXSR1, PAK1, PAK2, PAK3, PAK4, PAK5, PAN3, PASK, PBK, PDGFRA, PDGFRB, PDK3, PDP1, PDPK1, PEAK1, PFKFB1, PFKFB2, PFKFB3, PGAM1, PGAM2, PGAM5, PHKG1, PHLPP1, PHLPP2, PHPT1, PIK3CA, PIK3CG, PIK3R4, PIM1, PKDCC, PKMYT1, PKN1, PKN2, PKN3, PLK1, PLK4, PLPP1, PLPP2, PLPP3, PLPP7, PLPPR2, PNCK, POMK, PPM1A, PPM1B, PPM1D, PPM1E, PPM1F, PPM1G, PPM1H, PPM1L, PPP1CA, PPP1CB, PPP1CC, PPP2CA, PPP2CB, PPP3CA, PPP3CB, PPP3CC, PPP4C, PPP5C, PPP6C, PRKAA1, PRKAA2, PRKACB, PRKCA, PRKCB, PRKCD, PRKCE, PRKCG, PRKCI, PRKCQ, PRKCZ, PRKD1, PRKD2, PRKD3, PRKDC, PRKG1, PRKG2, PRKX, PTK2, PTK2B, PTK6, PTK7, PTP4A2, PTPDC1, PTPN1, PTPN11, PTPN12, PTPN13, PTPN14, PTPN18, PTPN2, PTPN21, PTPN22, PTPN23, PTPN3, PTPN4, PTPN5, PTPN6, PTPN7, PTPN9, PTPRA, PTPRB, PTPRD, PTPRE, PTPRF, PTPRG, PTPRH, PTPRJ, PTPRM, PTPRO, PTPRS, PTPRT, PTPRU, PTPRZ1, PUDP, PXK, RAF1, RET, RIOK1, RIOK2, RIPK1, RIPK2, RIPK4, RNASEL, RNGTT, ROCK1, ROCK2, ROR2, ROS1, RPAP2, RPS6KA3, RPS6KA4, RPS6KA5, RPS6KA6, RPS6KB1, RPS6KB2, RPS6KC1, RYK, SBK2, SCYL1, SCYL2, SCYL3, SGK2, SGK3, SIK2, SIK3, SLK, SMG1, SNRK, SPEG, SRPK1, SRPK2, SSH2, SSH3, STK10, STK11, STK16, STK17A, STK17B, STK24, STK25, STK26, STK3, STK32A, STK32C, STK33, STK35, STK36, STK38, STK38L, STK39, STK4, STRADA, STYK1, SYK, SYNJ1, SYNJ2, TAOK1, TAOK2, TAOK3, TBCK, TBK1, TEK, TESK1, TESK2, TGFBR1, TGFBR2, TIE1, TLK1, TLK2, TNIK, TNK2, TNS2, TP53RK, TRIO, TRPM6, TRPM7, TTBK1, TTBK2, TTK, TTN, TYK2, TYRO3, ULK1, ULK2, ULK4, VPS29, VRK1, VRK2, VRK3, WEE1, WNK1, WNK2, WNK3, WNK4, YES1
Column: 44320_2026_228_MOESM5_ESM.xlsx-dataset_ev3-ensembl_id

Paper: PMC13639060
